Gene lists read by software from the paper's tables and supplementary files (Rummagene). Names were converted to human gene symbols, whatever the organism studied; row order is not kept.

Genes (23): GLI1, GDE1, FASTK, CERT1, NLGN4X, ZEB1, PPIP5K2, TRPC1, NFRKB, NRP2, CASP2, DUSP23, EIF2AK3, BST1, TSPAN17, NRBP1, CARM1, ADAMTS14, ADAM15, PAK4, MAP2K7, RRAS2, BRD8
Column: v1.xml-Table_1-Gene; v2.xml-Table_1-Gene

Genes (48): IRAK1, BCR, CWC27, FMO5, TGM3, LRP1, CLDN16, IP6K1, CA4, ARHGEF18, YAP1, GUSB, RAB21, DCLRE1A, BCL2L2, CYP2D6, ITPR1, LIPE, IL18RAP, LRP1B, RND3, DCK, CPD, PMVK, DDX51, SERPINA1, CPZ, MIOX, AK5, KCNIP2, GNA12, MMP27, ULK4, ENPP4, TAF15, MARCKS, CYP24A1, CCNL1, PKIA, PIP5K1B, CTSC, SLAMF6, ATP1B2, NANS, TXK, NPAS4, PIK3C2A, GBP1
Column: v1.xml-Table_2-Gene; v2.xml-Table_2-Gene

Genes (6): COL5A2, VIM, COL1A2, COL1A1, COL6A3, COL5A1
Column: v1.xml-Table_5-AnnotatedGene; v2.xml-Table_5-Annotated_Gene

Paper: PMC13586800
